Gene lists read by software from the paper's tables and supplementary files (Rummagene). Names were converted to human gene symbols, whatever the organism studied; row order is not kept.

Genes (5): AFF4, IFIT3, NME3, SASH3, ZEB2
Column: BMRI2020-3909416.nxml--Hub_genes
Caption: detected six modules and the hub gene of each module (Figures 2(d) and 2(e), **Table 1**  Hub genes of modulesLINC00504AFF4ZEB2IFIT3SASH3NME3

Paper: PMC7683123
